Paper: PMC13625048
Gene lists read by software from the paper's tables and supplementary files (Rummagene). Names were converted to human gene symbols, whatever the organism studied; row order is not kept.

Column: Supplementaryfile1.docx-0-Participant_ID
Genes (13): PAF1 MX1 GPR143 CACNA1F RRM2 TGM1 CYP4F22 ALOXE3 ABCA12 RRM1 LIPN CD47 MX2
